Source: Rummagene, which extracts columns of genes from supplementary tables. Genes are given as human symbols even where the study used another organism, and not in the table's order.

Genes (153): ABL1 ACSL3 ADAM17 AKAP9 ALDH3A2 AMFR ANKRD54 AP2S1 ARF4 ARF5 ARF6 ARFIP1 ARFIP2 ARHGAP1 ARHGAP17 ARHGAP8 ARHGEF2 ARL1 ARL4D ARL6IP1 ASAP2 ASPH ATF6B ATG16L1 ATP5F1A AUP1 BAG2 BLMH CALR CALR3 CANX CASP14 CAV1 CAV2 CAV3 CAVIN3 CBL CEMIP2 CFL1 CKAP4 CLU CNGA2 CNTNAP3B CPT1A CSK DDOST DDX47 DDX6 DERL1 EFTUD2 EGFR ERAP1 ERO1B ERP27 FAR1 FKBP10 FLOT1 FRK FYB1 FYB2 FYN G3BP1 GAB1 GAB2 GBF1 GORASP1 GORASP2 HADHB HCK HERC5 HLA-C IGF2R KDELR1 KDELR2 KPNA2 LMAN2 LPCAT1 LPCAT3 LPGAT1 LRFN3 LRRN2 LYN MBOAT7 MGST1 MLEC MTCH2 NAMPT NUP62 NUP93 OASL OSTC P4HB PDIA2 PDIA3 PDIA4 PDIA6 PPP3CB PPT1 PRKCSH PRKDC PSMD1 PSMD12 RAB10 RAB11FIP3 RAB27A RAB8A RAF1 RASA1 RHOF RILPL1 RPN1 RPN2 RTN3 RTN4 SCAMP3 SCIMP SEC61B SFN SGPL1 SGTA SH2D1A SH3KBP1 SIPA1L3 SKAP1 SKAP2 SLC25A12 SLC2A1 SNX15 SNX4 SNX7 SNX9 SPTLC1 SQSTM1 SRC SSR1 STT3A STT3B STX3 SYNE1 SYP TIMM50 TM9SF3 TMCO1 TMED10 TMEM109 TOP1 TOR1AIP2 TRIM16 UBXN1 VDAC2 WAS WBP2 YES1
Column: 41467_2020_19028_MOESM5_ESM.xlsx-Accession_numbers_DV_vs_mock-Gene_names
Caption: UniprotKB accession codes of proteins identified by mass spectrometry are provided in Supplementary Data **1**  Supplementary Data 1

Paper: PMC7564011
